Paper: PMC9058067
Source: Rummagene, which extracts columns of genes from supplementary tables. Genes are given as human symbols even where the study used another organism, and not in the table's order.

Column: Table_1.XLSX-Sheet1-Expression_of
Caption: Click here for additional data file
Genes (120): ABCA4, ACY3, ADAP1, ALDH3A1, ALDH3B1, ALPG, AQP5, ARHGEF38, AVPI1, B4GALNT2, BACE2, BCL11B, BCL2L15, BIK, BIN1, BPIFB1, BRMS1L, BTC, C4BPB, CAPN5, CCL20, CDC42EP5, CECR2, CFB, CISD3, COXFA4L3, CXCL3, CYP2B6, CYP2C18, DACT2, DMBT1, DNAAF9, DNMT3B, DOK7, E2F2, EPHB2, EPS8L3, GALNT5, GCNT3, GDA, GJB1, GMDS, GMPR, GPT, H1-2, HSH2D, IFI35, IL18R1, IRX2, ISG20, JAG1, JUN, KCNQ1, KCTD15, LCN2, LGALS9, LOXL4, LRG1, LY6E, LYPD2, MAFB, MRAP2, MRPL12, MSLN, MT1E, MUC16, MUC2, MUC5AC, MUCL3, MYRF, MYSM1, NFIA, OSBPL5, PDE4C, PDE9A, PGAP3, PGCKA1, PIGR, PLAC8, PSORS1C1, PYROXD2, RAB17, RAB20, RHOBTB2, RPL39L, S100A13, S100A6, SCIN, SERPINF2, SFTA2, SH3TC1, SHH, SLC16A3, SLC24A3, SLC39A8, SLC60A1, SMIM24, SPECC1, SPINK1, ST3GAL4, ST6GALNAC4, STARD3, SULT1E1, TFAP2C, TFF1, TINCR, TMPRSS3, TNNC1, TP53I3, TP63, TRIM15, TSPAN3, TST, UGT2B7, UGT8, VNN1, WASF3, WNK1, ZNF304, ZNF530

Column: Data_Sheet_6.CSV--name; Data_Sheet_6.CSV--shared_name
Caption: Click here for additional data file
Genes (13): BCL11B, CECR2, IRX2, JAG1, JUN, KCTD15, MAFB, MYSM1, NFIA, PGAP3, SHH, STARD3, TFAP2C
